Source: Rummagene, which extracts columns of genes from supplementary tables. Genes are given as human symbols even where the study used another organism, and not in the table's order.

Genes (5): BAG6, C6orf47, CLIC1, GPANK1, PRB3
Column: peerj-08-10417-s005.xlsx-PAM-group; peerj-08-10417-s005.xlsx-Behavior-Group; peerj-08-10417-s005.xlsx-Cortisol-group
Caption: Raw dataThe SPL tab shows maximum and minimum sound pressure levels for each sampling day, orientation, time, track number and distance from the highway. The PAM tab shows the values of acoustic indices RMS and M for each study group, with additional information on the site distance to the highway, and sampling time. The behavior tab shows each study group, individual, date, time and forest stratum. The cortisol tab shows the concentrations of fecal cortisol for each study group, the sampling date, the home range distance from the highway, the individual and age and approximate time of defecation  Click here for additional data file

Paper: PMC7682439
